Paper: PMC4270845
Source: Rummagene, which extracts columns of genes from supplementary tables. Genes are given as human symbols even where the study used another organism, and not in the table's order.

Column: jnc0132-0085.nxml--Gene
Caption: using CFX96 system (Bio-Rad Laboratories). Glyceraldehyde-3-phosphate dehydrogenase (GAPDH) was used as the reference gene. Table**1**  Primer sequences for RT-qPCRI-FABPReverseH-FABPA-FABPE-FABPB-FABPM-FABPGAPDH
Genes (6): FABP2 FABP3 FABP4 FABP5 FABP7 GAPDH
